Paper: PMC13394447
Source: Rummagene, which extracts columns of genes from supplementary tables. Genes are given as human symbols even where the study used another organism, and not in the table's order.

Column: v1.xml-TABLE_2-Protein
Genes (14): CFB GPLD1 PLG CNDP1 C7 CLEC3B LUM C6 TNC CLU THBS4 C9 FBLN1 HPR

Column: ACN3-9999-0-s007.xlsx-Counts-Unnamed_0
Genes (242): LCAT F9 F12 ABI3BP VWF HBG1 C2 PRDX2 C8G SHBG F2 SPP2 FCN3 FGA MMRN1 DSP KLKB1 AZGP1 ECM1 PZP TUBB1 DCD LUM ITGA2 TTR CAMP CETP PROS1 ITGB3 C1QA GAPDH PKP1 A1BG KNG1 F13A1 GP9 CAP1 CPN2 ACTB HLA-B NOTCH3 HLA-A DBH SERPING1 MEGF8 SVEP1 APOA5 HSPB1 CD44 OIT3 TGM3 HP ANGPTL6 PON1 APOM SELENOP PLXDC2 CORO1A THBS4 ATRN GPLD1 GGT1 F5 BCHE CFI F11 ADGRG6 TTN CFHR4 C8B APOA2 HPX PARVB CNDP1 APOC1 C4BPB SERPINA5 APOA4 GPX3 TFRC APOC3 HSPG2 C1RL BPIFB1 GC MYH9 DEFA1 AHSG ITIH4 SERPINA7 C4BPA MST1 ITGA6 PSMA4 QSOX1 DPP4 COLEC11 HBD MARCO COLEC10 C4B TGFBI HGFAC MASP2 AFM VCP C6 APOL1 FERMT3 ORM1 FGB CLU RELN COL6A1 C1R SERPINA10 PROZ PLTP ITIH3 CFP JCHAIN LRP1 C8A HSP90B1 FCGBP AGT TFPI CP STOM YWHAZ JUP VCL APOE LAMB1 C3 C1QB C1S APOD CD36 LTBP1 F10 COMP ITGB1 HSPA5 PCYOX1 SLC4A1 TLN1 LAMA2 ADIPOQ SERPIND1 CFH ADAMTS13 RAP1B PON3 F13B CD9 CD5L SERPINF2 PKM HMCN2 S100A9 CRTAC1 PF4 VTN SERPINA6 CD151 FBLN1 SERPINA3 ANPEP THBS1 PFN1 APP ACTN1 PLA2G7 TUBA1B A2M HMCN1 SAA4 VCAM1 LDHB COL6A3 PLG LGALS3BP APOC2 DSG1 APOH PRG4 FGG SSC5D CDHR2 APMAP VCAN HABP2 TNC C4A LBP C1QC NID1 SERPINA4 TNXB GP1BA ATP4A C7 F8 CDH5 CFHR1 MBL2 LPA HRNR ITIH1 ORM2 CPN1 FN1 MASP1 HRG HPR PI16 PGLYRP2 PIGR ITIH2 LAMC1 APOC4 FBN1 IGFALS VASP AMBP CFB CLEC3B APCS TPM4 PCSK9 ITGA2B FCN2 C9 APOB APOA1 FLNA SPARCL1 SERPINF1 SERPINA1 C1orf56 FCN1

Column: ACN3-9999-0-s012.xlsx-VIP_Selected_Top15_Cohort1-Protein; ACN3-9999-0-s012.xlsx-VIP_Selected_Top15_Cohort2-Protein
Genes (15): TNC C7 LUM COMP CFB SERPINA7 CNDP1 FBLN1 HLA-B SSC5D THBS4 C9 C8G VCAM1 CLU

Column: ACN3-9999-0-s012.xlsx-VIP_Selected_Top15_Combined-Protein
Genes (14): CFB C9 SSC5D FGG FBLN1 CLU CNDP1 HLA-A C7 SERPINA7 THBS4 PLG FCN2 LUM

Column: ACN3-9999-0-s009.xlsx-DE_Cohort_1-Protein
Genes (151): APOC1 C8B ORM1 HRG PZP ATRN C1QB CP APOD PIGR PRG4 DSG1 MBL2 AMBP JUP FBN1 C1R TTR C1QA ACTB RAP1B THBS4 CAMP RELN KNG1 PRDX2 CFI TGFBI VWF PLG C3 PLXDC2 ITIH1 PROS1 SERPINA3 FGG CFB SERPIND1 F10 FGB SERPINA1 HSPG2 GP1BA APOA1 MASP1 FN1 ITIH2 FCN1 F12 BCHE SERPING1 HPR C4A F5 HBD TGM3 COLEC11 C1S ITGB1 LPA APOE FBLN1 C8G KLKB1 ABI3BP APOC4 SERPINF2 C9 COL6A1 APOB JCHAIN COL6A3 FCGBP C8A LAMB1 SERPINA4 APOH GC CFH SAA4 ECM1 APCS CPN1 CLU ADIPOQ DBH CNDP1 PCYOX1 ANGPTL6 F13A1 FCN3 LRP1 C2 C4B SVEP1 HMCN1 F2 PCSK9 C1QC HGFAC C6 A2M F13B COMP TNXB PON1 AFM TNC CD5L TLN1 C7 MASP2 APOA2 LGALS3BP ITIH4 HRNR C1RL ANPEP APOC2 APOL1 VTN FCN2 HSPA5 ADAMTS13 THBS1 CFP SSC5D HPX AGT DSP IGFALS AHSG PLA2G7 CFHR1 FGA ORM2 LAMA2 APOA4 LUM HLA-A GPLD1 CLEC3B C4BPB APOM APOC3 ITIH3 A1BG HP PGLYRP2 CPN2 C4BPA

Column: ACN3-9999-0-s009.xlsx-DE_Cohort_2-Protein
Genes (166): RAP1B AMBP HBD TUBA1B PKM LUM SERPINA3 BCHE C8A LGALS3BP SELENOP JCHAIN LDHB COL6A3 SERPINF2 C1QC CFHR4 C4BPB C8B GPLD1 HPR APOB ACTN1 LTBP1 FGB F2 FERMT3 CPN2 APP THBS4 GAPDH CD9 PLA2G7 HSPA5 C4A ITGB3 ITIH3 CFI ITIH2 CP VWF FCGBP MBL2 PCSK9 F13A1 ITGA2B PCYOX1 AFM COLEC11 RELN APOC1 CD36 LAMC1 APOD FLNA KNG1 PZP FCN3 LRP1 LPA CFB ANPEP CAP1 AGT COL6A1 PRDX2 PON1 FGA APOH HRG ADIPOQ ITIH4 TUBB1 APOE AHSG C7 PLTP PARVB PRG4 C2 GP1BA SAA4 F13B TNC C8G PF4 APOC4 FCN2 ACTB APOA1 APOL1 C1RL C3 HBG1 ITGA6 CFP C1S C1QB KLKB1 THBS1 SERPING1 A2M TPM4 ATRN MASP2 FN1 SERPIND1 CNDP1 CFHR1 APOC2 FBLN1 GC VCP STOM C6 MMRN1 ORM1 HP APOC3 YWHAZ ABI3BP CD5L AZGP1 SSC5D APOA2 MASP1 C4BPA PIGR ORM2 C1R C9 PFN1 MYH9 A1BG IGFALS PGLYRP2 ITIH1 F12 COMP APOA4 SLC4A1 SERPINA1 TTR CPN1 HLA-A TLN1 CAMP PROS1 APCS C4B TFRC CLU ITGB1 F5 HPX VTN SVEP1 CFH GP9 FGG ANGPTL6 C1QA APMAP PLG VCL APOM

Column: ACN3-9999-0-s009.xlsx-DE_Combined-Protein
Genes (168): APCS HGFAC ATRN MBL2 ITIH1 ITGB1 CPN1 AFM ANPEP LAMA2 APOL1 PLG PF4 CAMP APOB PROS1 MASP1 COL6A3 JUP KNG1 SERPIND1 ABI3BP FLNA C8A LPA CFHR4 F2 TUBB1 CD5L C8B FCN2 C1RL HRNR CLU MMRN1 AMBP TLN1 MYH9 GP1BA DSP SERPINA3 GPLD1 APOM MASP2 ANGPTL6 CP JCHAIN C4BPA HRG GC C4A SAA4 SERPING1 PLXDC2 FN1 CPN2 C1S CD36 PON1 APOC2 AHSG COL6A1 FERMT3 HBG1 CFB C1R TUBA1B LRP1 RAP1B PGLYRP2 ADIPOQ C8G FCN1 F13A1 APOD FGG KLKB1 ITIH3 YWHAZ C7 THBS4 TNC PCYOX1 FGA C1QC C1QB APMAP CFH CNDP1 IGFALS A2M COMP CLEC3B SVEP1 FCGBP VWF FGB APOC3 APOC4 GAPDH ITGA2B CFHR1 LAMC1 C2 APOA4 SERPINF2 HSPA5 APOH STOM TGFBI PCSK9 DBH C4BPB VTN VCL C1QA PLA2G7 LUM TFRC FBLN1 RELN ORM2 F5 HP HLA-A C9 PIGR PRDX2 F12 ADAMTS13 C6 FBN1 AGT SERPINA4 C4B PZP APOE THBS1 ITGB3 PLTP ORM1 CFI HPX BCHE COLEC11 ECM1 PRG4 F13B PFN1 SSC5D HPR APOA1 SERPINA1 FCN3 CFP ITIH4 APOC1 C3 SELENOP TTR ACTB HBD A1BG APOA2 ITIH2 LGALS3BP SLC4A1 LAMB1

Column: ACN3-9999-0-s009.xlsx-DE_Cohort_2_M-Protein
Genes (168): C8A APOA2 ITIH3 CLU ADIPOQ C1QC FBN1 ITIH1 F5 PARVB CD5L C4A FBLN1 CFB ITGA2B C4B APOC2 APOH C4BPB CFH NID1 HPR ANGPTL6 FERMT3 TUBB1 APP CFI TTR ITGB3 PLTP CD9 HSPA5 CAP1 PZP COLEC11 VCL SERPING1 HBD MBL2 APOE CP CPN2 HBG1 PLG FCN3 JCHAIN GC APOC1 APMAP PCSK9 F2 SERPINF2 C1QB CAMP LAMC1 TLN1 AZGP1 APOC3 C6 AFM FN1 SELENOP GP1BA ITGA6 ITIH4 STOM MYH9 CFHR4 TFRC APOD ORM1 A2M APOB COL6A3 ABI3BP SVEP1 PFN1 GPLD1 VWF FGA SERPIND1 SERPINA3 VCP PRDX2 MASP2 HP COMP AGT BCHE SSC5D C7 C9 LDHB KLKB1 APCS MASP1 FCN2 PLA2G7 PROS1 TNC VTN KNG1 PCYOX1 PGLYRP2 FLNA ATRN TGFBI ITIH2 CFP RAP1B PON1 F13A1 THBS4 LTBP1 C1R FGG AMBP C8B F13B TPM4 C3 SLC4A1 FCGBP TUBA1B C4BPA CPN1 PRG4 LUM SAA4 THBS1 PKM HRG AHSG GP9 SERPINA1 LPA C8G ITGB1 GAPDH APOA4 APOC4 ACTB IGFALS ORM2 PIGR C1RL MARCO ANPEP LGALS3BP RELN CFHR1 PF4 LRP1 APOA1 ACTN1 APOL1 CD36 APOM FGB A1BG MMRN1 COL6A1 CNDP1 C1QA HLA-A YWHAZ HPX C1S

Column: ACN3-9999-0-s009.xlsx-DE_Cohort_2_F-Protein
Genes (164): GAPDH SAA4 APOA2 MASP1 C4A AZGP1 GPLD1 APOC3 SLC4A1 APOC4 PLXDC2 C3 LBP LAMB1 APMAP CD5L TTR CP LGALS3BP ANPEP PIGR SERPING1 C1R APOC1 COL6A3 APOH MYH9 ITGA2B CFP APOL1 FCN3 A1BG LTBP1 CFH F12 KNG1 FCGBP VCL C7 PCSK9 MMRN1 C4B PRG4 FLNA HRG APP ANGPTL6 COLEC11 ITGA6 F5 CLU LUM CFI ITGB1 CNDP1 C1RL SERPIND1 C1QC ADIPOQ CPN2 GC HP C8B C9 AMBP C1S ITIH4 SERPINA1 BCHE TFRC CD36 PRDX2 C1QB PARVB COL6A1 ACTB PZP C2 HPR C1QA KLKB1 ITIH1 IGFALS APOB FCN2 HSPA5 C4BPA YWHAZ FGG VTN LAMC1 APOM PGLYRP2 JCHAIN PLTP F13A1 MBL2 ITGB3 LPA C4BPB GP1BA CAMP AFM PFN1 APCS TPM4 ORM2 THBS1 HPX ORM1 FBLN1 CFHR4 PROS1 TUBB1 PKM PF4 ITIH2 APOA1 SERPINA3 C6 CFB PCYOX1 TNC CAP1 SELENOP LDHB HBD THBS4 HBG1 FN1 SVEP1 C8G AHSG F13B LRP1 ITIH3 ATRN CPN1 TUBA1B CFHR1 MASP2 PON1 COMP PLG RAP1B APOE APOD FERMT3 F2 FGB VWF APOC2 APOA4 FGA C8A STOM PLA2G7 RELN TLN1 A2M AGT NOTCH3 SSC5D SERPINF2

Column: ACN3-9999-0-s009.xlsx-DE_Cohort_1_M-Protein
Genes (156): APCS C1QA CFHR1 C8A TGM3 C1S RELN FGB PCYOX1 PGLYRP2 AHSG MASP2 ITIH1 LGALS3BP DSG1 MBL2 ACTB HBD SAA4 C2 APOA4 APOL1 HPR SERPIND1 COLEC11 PRDX2 APMAP SVEP1 APOA2 FCN3 HPX LRP1 KNG1 ITGB3 LAMA2 HGFAC ITIH2 CP PCSK9 APOC1 SSC5D C1QB PRG4 F13B IGFALS TFRC ITIH3 CPN1 LPA APOM APOE C8B CRTAC1 MASP1 APOH CLU ITIH4 CPN2 C4BPA CNDP1 APOA1 ECM1 JCHAIN AMBP GPLD1 APOC2 ANPEP TNXB TNC THBS4 PZP C7 C1RL FCN2 VTN APOD HRG CFI HLA-A ADAMTS13 PLG FCGBP JUP THBS1 CAMP CLEC3B F12 RAP1B DBH APOC4 AGT DSP ORM1 C1R FLNA VWF LAMB1 APOB PROS1 CD5L HSPG2 ORM2 HRNR COMP C3 SERPINF2 F13A1 F10 TTR FN1 C4A COL6A3 GC SERPINA1 A2M ANGPTL6 C1QC C9 ABI3BP FBLN1 PLXDC2 PIGR FCN1 SERPINA4 C8G F5 SERPINA3 C4B FBN1 A1BG HP CFP ATRN TLN1 C6 CFH COL6A1 LUM PON1 CFB HMCN1 APOC3 TGFBI ADIPOQ C4BPB FGG KLKB1 FGA F2 AFM HSPA5 PLA2G7 ITGA2B BCHE GP1BA SERPING1

Column: ACN3-9999-0-s009.xlsx-DE_Cohort_1_F-Protein
Genes (151): LGALS3BP ITIH2 MASP1 MASP2 ORM1 TGM3 FCN1 C4BPA ITIH1 CLU C2 COLEC10 SSC5D PCSK9 CLEC3B QSOX1 APOC2 ITIH3 HMCN1 PLXDC2 C7 C1QC APOL1 CPN2 APCS PRDX2 HPR CNDP1 HLA-A BCHE TNC HP FGG CFP ITGB1 SERPING1 ANGPTL6 AHSG SERPINA4 MBL2 SERPINA1 HSPA5 FGA C1QB DBH C1QA APOA1 CAMP HPX C3 PZP FN1 CFH ITIH4 FCN2 RELN KLKB1 C1S PGLYRP2 TLN1 FCGBP APOA4 C4BPB CFB THBS1 PIGR APOD CFI FBN1 PCYOX1 FCN3 JUP APOC4 ECM1 ATRN F13B F13A1 C9 CFHR1 DSP COLEC11 A2M APOA2 ACTB C6 SERPINA3 ORM2 APOC1 TGFBI AMBP APOM ADAMTS13 HRNR CD5L COMP C8B HGFAC DSG1 C4A APOE HRG C8A SERPIND1 PLTP APOH FGB CPN1 PON1 GC LAMA2 COL6A1 COL6A3 PROS1 F10 VTN HSPG2 F12 PRG4 C4B SAA4 LPA FBLN1 SERPINF2 KNG1 LAMB1 LUM TTR APOB AFM ANPEP CP PLG SVEP1 THBS4 F5 HBD ABI3BP RAP1B C1R IGFALS A1BG GP1BA AGT VWF LRP1 GPLD1 JCHAIN PLA2G7 ADIPOQ APOC3 F2

Column: ACN3-9999-0-s009.xlsx-DE_Combined_F-Protein
Genes (171): C3 AMBP ITIH1 C4A HRNR CFH CFP KLKB1 IGFALS FCGBP BCHE CNDP1 JCHAIN APOM PLTP SERPINA1 TGFBI GAPDH A1BG TFRC FERMT3 PLXDC2 PF4 VCL FCN1 MASP2 VTN FBLN1 HPX VWF COL6A1 RELN CFHR1 APOL1 SERPIND1 MASP1 C1RL APOA2 FGB ITGA2B C4B LUM ABI3BP CLU F13B SAA4 F10 ADAMTS13 F12 APOH C2 C7 COMP NOTCH3 CPN1 APOE THBS1 FCN2 PCSK9 C8G C1R HLA-A TTR CAMP C1QA HRG LAMA2 APOD MMRN1 TLN1 GC CFI CFB PRDX2 DSG1 C6 PGLYRP2 COLEC11 APOA4 FBN1 C1S DSP C8B TUBB1 LGALS3BP CD5L RAP1B CFHR4 LRP1 HPR ORM1 ANPEP C1QC PIGR PCYOX1 PZP PKM ITGB1 SERPING1 SERPINF2 DBH PLA2G7 SVEP1 C4BPA SERPINA3 GPLD1 PLG SSC5D FLNA LAMC1 HBG1 ADIPOQ ITGB3 PROS1 C8A AGT JUP F2 APOA1 ECM1 TNC TUBA1B GP1BA ITIH2 PFN1 ITIH3 F5 FGA ANGPTL6 FGG HBD CD36 KNG1 THBS4 HGFAC PRG4 AHSG STOM COL6A3 APOC1 PON1 A2M FCN3 C1QB ORM2 HP LAMB1 ACTB TGM3 C4BPB APOC3 CP ATRN APOC2 LPA CPN2 MBL2 SELENOP APOC4 APOB YWHAZ F13A1 AFM ITIH4 SLC4A1 MYH9 APCS HSPA5 C9 SERPINA4 FN1

Column: ACN3-9999-0-s009.xlsx-DE_Combined_M-Protein
Genes (179): ECM1 F10 MMRN1 LPA SELENOP FBN1 PGLYRP2 A2M APOB COLEC11 TFRC ADIPOQ HBG1 FN1 PCYOX1 PFN1 APOL1 ADAMTS13 C4B C4A PRG4 ABI3BP TTR APMAP SERPINA3 ITGB1 HSPA5 ITIH2 FCGBP C3 STOM KNG1 APOA4 MASP2 C1QA SERPING1 JCHAIN HPX F5 CP PRDX2 CPN1 CNDP1 TUBA1B APOD FGA TLN1 ATRN SERPINF2 PLTP CFP C1QB MBL2 AFM PON1 ORM2 GPLD1 TNXB PLA2G7 ACTB LAMB1 DSG1 APOC2 COL6A3 PLG C1RL CPN2 LUM JUP SVEP1 A1BG GP1BA SERPINA4 PKM C8A APCS HP F13B SERPIND1 GAPDH CFHR4 CLU HRG ORM1 FGB CD5L FCN3 C7 F2 ANGPTL6 CFHR1 YWHAZ COMP TPM4 CLEC3B APOH TUBB1 BCHE PLXDC2 ITIH1 LGALS3BP SERPINA1 PF4 F12 SLC4A1 SAA4 CFB FGG C1R FBLN1 AGT KLKB1 HGFAC LTBP1 MASP1 APOE C2 HRNR ANPEP CD36 ITIH3 FCN1 ITGA2B MYH9 APOC4 APP APOA2 TGFBI DBH TNC VTN APOC1 VWF ITGA6 C9 ITIH4 C1QC PIGR C1S ITGB3 C4BPB VCL FCN2 PCSK9 RAP1B APOC3 HPR C8B APOM ACTN1 AMBP HBD AHSG PZP PARVB APOA1 THBS1 PROS1 CFI F13A1 CFH SSC5D FERMT3 HMCN1 HLA-A RELN IGFALS GC LAMA2 COL6A1 CAMP FLNA C6 C8G C4BPA DSP THBS4 LRP1 LAMC1
